Source: Rummagene, which extracts columns of genes from supplementary tables. Genes are given as human symbols even where the study used another organism, and not in the table's order.

Genes (58): ADORA2A ARG1 BTLA BTN3A1 BTN3A2 CCL5 CD27 CD274 CD28 CD40 CD40LG CD70 CD80 CTLA4 CX3CL1 CXCL10 CXCL9 EDNRB ENTPD1 GZMA HAVCR2 HMGB1 ICAM1 ICOS ICOSLG IDO1 IFNA1 IFNA2 IFNG IL10 IL12A IL13 IL1A IL1B IL2 IL2RA IL4 ITGB2 KIR2DL1 KIR2DL3 LAG3 PDCD1 PRF1 SELP SLAMF7 TGFB1 TIGIT TLR4 TNF TNFRSF14 TNFRSF18 TNFRSF4 TNFRSF9 TNFSF4 TNFSF9 VEGFA VEGFB VTCN1
Column: 12885_2025_14782_MOESM1_ESM.xlsx-Sheet1-Abbreviations

Paper: PMC12462267
